Paper: PMC7816153
Gene lists read by software from the paper's tables and supplementary files (Rummagene). Names were converted to human gene symbols, whatever the organism studied; row order is not kept.

Column: 42269_2020_Article_479.nxml--Flavonoid_class
Caption: SARS-CoV-2, a set of 43 flavonoids consisting of different classes including flavones (N = **1**)  List of selected antiviral flavonoids (phytochemicals) and drugs used as control for docking against Mpro/3CLpro, PLpro and ACE2 of COVID-19FlavonesC2C3C4C5C6C7C8C9C10FlavonolsC12C13C14C15C16C17C18C19C20C21ChalconesC23
Genes (13): C7, C9, C3, TBL1XR1, C4A, C6, C12orf57, NUCLEOLIN, BBS9, C2, C5, SUPT20H, PLAC8

Column: 42269_2020_479_MOESM1_ESM.docx-1-Common_name
Caption: SARS-CoV-2, a set of 43 flavonoids consisting of different classes including flavones (N = **1**)  Additional file 1. Supplementary information of this article including Fig. S1, Fig. S2, Table S1, Table S2.1 and Table S2.2 are provided at the end of this manuscript
Genes (97): PLG, GPR35, MMP2, ADORA1, NEK6, BACE1, AKR1B1, AKT1, MET, ALOX12, DRD4, FLT3, MMP13, ESRRA, KDM4E, TYR, ADORA2A, AXL, AHR, CA14, CDK6, PIK3CG, CDK2, ABCB1, CA6, MCL1, KDR, MAPT, OPRD1, CD38, SRC, AKR1C1, PDE4B, CA12, MYLK, PLA2G1B, ARG1, CA13, PLA2G2A, GLO1, PKN1, CA5A, HSD17B1, CYP19A1, MMP3, CDK1, TERT, CSNK2A1, ADORA3, AKR1A1, CA4, AKR1C4, PLK1, CA2, MPO, ACHE, MMP9, CA7, APEX1, ALOX15, ABCG2, CXCR1, EGFR, ALOX5, ALK, PTK2, AKR1C3, CA1, NOX4, ST6GAL1, IGF1R, PIM1, AURKB, NEK2, TOP2A, SYK, INSR, NUAK1, CA3, NR1H3, CA9, PDE4D, GSK3B, CYP1B1, AKR1C2, APP, AVPR2, MAOA, PTGS1, PIK3R1, CAMK2B, F2, DAPK1, HSD17B2, ABCC1, PYGL, XDH

Column: 42269_2020_479_MOESM1_ESM.docx-2-Common_name
Genes (98): TOP1, TNKS2, TNKS, ESRRA, ABCC1, SYK, GPR35, MMP3, AR, PTPRS, MMP12, GRK6, ARG1, AVPR2, NOX4, ADORA2A, APP, NTRK2, ALOX12, CA14, PTGES, CSNK2A1, CAMK2B, PYGL, MYLK, MAPT, MPG, NR1H3, IKBKB, TTR, CXCR1, AKR1B10, CA6, NAE1, ST6GAL1, CBR1, PIK3CG, PTK2, CFTR, MMP9, AKT1, GLO1, HSD17B1, DAPK1, DRD4, SLC22A12, CA4, AMY1A, ESR1, NEK6, KDM4E, ABCB1, PTGS1, PDE4B, MAOA, ABCG2, PTGS2, PIK3R1, ALOX15, F2, OPRD1, SHBG, CA2, CA12, GSK3B, PKN1, CA7, ALOX5, NEK2, ADORA1, CDK6, MMP13, ACHE, FLT3, PTPN1, SRC, CALM1, MAOB, CA1, CA3, MPO, ESR2, KIT, CDK1, TOP2A, CYP19A1, SIRT1, CA9, XDH, CD38, PDE4D, MMP2, TYR, CYP1B1, PARP1, PIM1, AKR1B1, INSR
